Gene lists read by software from the paper's tables and supplementary files (Rummagene). Names were converted to human gene symbols, whatever the organism studied; row order is not kept.

Genes (9): CCR7, CXCR5, CXCR3, CD22, CD72, SELL, CCR6, CXCR4, FCRL4
Column: jem2051797.nxml--Unnamed_0
Caption: classical memory (CD27+) and naive (CD20int/CD27−/CD21hi) B cells (Fig. 1, C and D, and **Table I**)  Expression of inhibitory and trafficking receptors on B cell subpopulations of HIV-viremic individualsReceptorInhibitoryFCRL4CD85jCD22CD85kCD72LAIR–1TraffickingCXCR3CD11cCCR6CCR7CD62LCXCR5CXCR4

Paper: PMC2525604
